Source: Rummagene, which extracts columns of genes from supplementary tables. Genes are given as human symbols even where the study used another organism, and not in the table's order.

Genes (14): KRT3 KRT20 KRT32 KRT39 KRT34 KRT37 KRT16 KRT38 KRT15 KRT27 KRT40 KRT23 KRT25 KRT36
Column: ieaa103_suppl_supplementary_table_s2.docx-0-Voucher
Caption: known host plant species and by tracking Lasius ant trails (Supp Tables S1 and **S2**)  Click here for additional data file

Paper: PMC7583267
